Paper: PMC11374690
Source: Rummagene, which extracts columns of genes from supplementary tables. Genes are given as human symbols even where the study used another organism, and not in the table's order.

Column: 41586_2024_7747_MOESM4_ESM.xlsx-ST4_193_SNV_drivers_annotated-Supplementary_Table_4_Identified_coding_driver_genes_from_analysis_of_MSS_MSI_POL_and_Metastasis_sub-groups
Genes (193): ACVR1B, ACVR2A, AKAP9, AKT1, ALK, AMER1, ANK1, ANKRD11, ANKRD28, ANO2, APC, AR, ARID1A, ARID1B, ARID2, ASIC5, ASXL1, ASXL2, ATM, AXIN1, AXIN2, B2M, BAX, BCL9, BCL9L, BCOR, BIRC6, BMPR2, BRAF, BTRC, CAAP1, CASP8, CCND3, CCR7, CD58, CDK12, CDKN1B, CDKN1C, CDKN2A, CHD2, CHD4, CLUH, CNTNAP2, CREBBP, CSMD3, CTNNB1, CTNND1, CUL4A, DNMT3A, DUSP16, EIF2B3, ELF3, EPHA3, ERBB2, ERBB3, ERBB4, FAT3, FAT4, FBN1, FBXW7, FGFR2, FHIT, FKBP9, FOXP1, FSIP2, FUS, GATA6, GNAQ, GNAS, GOLGA5, GPNMB, GTF2IRD2, H3Y2, HLA-A, HLA-B, HLA-C, IDH1, IL7R, IRF1, JUN, KLF5, KMT2B, KMT2C, KRAS, KRT12, LCP1, LILRB3, LIMK2, LMTK3, MAP2K1, MAP2K4, MAP2K7, MAP3K1, MAP3K21, MET, METTL21C, MGA, MITF, MLF1, MLH1, MMP16, MSH2, MTOR, MYH11, MYO10, NBEA, NCOA1, NEDD9, NF1, NIN, NLRC5, NR4A3, NRAS, OLIG2, PAN3, PCBP1, PDE4DIP, PIK3CA, PIK3R1, PLK1, PLXNB2, POLE, POLG, POPDC3, PPP2R3B, PPP6C, PRDM16, PRDM2, PRKAG1, PRKCB, PTEN, PTPN11, PWWP2A, RAF1, RASA1, RASGRF1, RB1, RBM10, RET, RGS12, RGS7, RNF43, ROBO2, RPL5, RUNX1, RUNX1T1, SACK1B, SAP130, SETD1B, SIN3A, SLC7A9, SMAD2, SMAD3, SMAD4, SMARCB1, SOX9, SRSF6, STAG1, SUZ12, TADA2A, TAF15, TAP1, TAP2, TBC1D8, TBK1, TBX3, TCF12, TCF3, TCF7L2, TET2, TFRC, TGFBR1, TGFBR2, TGIF1, THEMIS, TNRC6B, TOP1, TOP2B, TP53, TPTE, TRIM24, TSC1, UBR5, USP36, WFDC1, WNK2, XPO1, ZBTB7A, ZC3H13, ZC3H4, ZFP36L2, ZNF787, ZNRF3

Column: 41586_2024_7747_MOESM4_ESM.xlsx-ST5_Driver_details_by_subtype-Supplementary_Table_5_Frequency_of_driver_gene_mutations_and_enrichment_across_CRC_subtypes; 41586_2024_7747_MOESM4_ESM.xlsx-ST24_Driver_clonality-Supplementary_Table_24_Clonal_and_subclonal_driver_mutations_across_CRC_subtypes
Genes (185): ACVR1B, ACVR2A, AKAP9, AKT1, ALK, AMER1, ANKRD11, ANKRD28, APC, AR, ARID1A, ARID1B, ARID2, ASIC5, ASXL1, ASXL2, ATM, AXIN1, AXIN2, B2M, BAX, BCL9, BCL9L, BCOR, BIRC6, BMPR2, BRAF, BTRC, CAAP1, CASP8, CCND3, CCR7, CD58, CDK12, CDKN1B, CDKN1C, CDKN2A, CHD4, CLUH, CNTNAP2, CREBBP, CTNNB1, CTNND1, CUL4A, DNMT3A, DUSP16, EIF2B3, ELF3, EPHA3, ERBB2, ERBB3, ERBB4, FAT3, FAT4, FBN1, FBXW7, FGFR2, FHIT, FKBP9, FOXP1, FUS, GATA6, GNAQ, GNAS, GOLGA5, GPNMB, GTF2IRD2, H3Y2, HLA-A, HLA-B, HLA-C, IDH1, IL7R, IRF1, JUN, KLF5, KMT2B, KMT2C, KRAS, LCP1, LIMK2, LMTK3, MAP2K1, MAP2K4, MAP2K7, MAP3K1, MAP3K21, MET, METTL21C, MGA, MITF, MLF1, MLH1, MMP16, MSH2, MTOR, MYO10, NBEA, NCOA1, NEDD9, NF1, NIN, NLRC5, NR4A3, NRAS, OLIG2, PAN3, PCBP1, PDE4DIP, PIK3CA, PIK3R1, PLK1, PLXNB2, POLE, POLG, POPDC3, PPP2R3B, PPP6C, PRDM16, PRDM2, PRKAG1, PRKCB, PTEN, PTPN11, PWWP2A, RAF1, RASA1, RASGRF1, RB1, RBM10, RET, RGS12, RGS7, RNF43, ROBO2, RPL5, RUNX1, RUNX1T1, SACK1B, SAP130, SETD1B, SIN3A, SLC7A9, SMAD2, SMAD3, SMAD4, SMARCB1, SOX9, SRSF6, STAG1, SUZ12, TADA2A, TAF15, TAP1, TAP2, TBC1D8, TBK1, TBX3, TCF12, TCF3, TCF7L2, TET2, TFRC, TGFBR1, TGFBR2, TGIF1, THEMIS, TNRC6B, TOP1, TOP2B, TP53, TPTE, TRIM24, TSC1, UBR5, USP36, WFDC1, WNK2, XPO1, ZBTB7A, ZC3H13, ZC3H4, ZFP36L2, ZNF787, ZNRF3

Column: 41586_2024_7747_MOESM4_ESM.xlsx-ST6_Recurrent_driver_mutns-Supplementary_Table_6_Frequency_of_recurrent_driver_mutations_across_CRC_subtypes
Genes (33): ACVR2A, AKAP9, APC, ARID1A, ASXL1, B2M, BAX, BCL9, BCL9L, BMPR2, BRAF, CSMD3, EIF2B3, FBXW7, FSIP2, HLA-B, KMT2C, KRAS, NBEA, PCBP1, PIK3CA, PPP2R3B, PRDM2, RGS12, RNF43, ROBO2, SETD1B, TCF7L2, TGFBR2, TP53, TPTE, UBR5, ZFP36L2

Column: 41586_2024_7747_MOESM4_ESM.xlsx-ST10_SV_freqs_hotspots-Unnamed_16
Genes (51): ACVR2A, ANK1, ANKRD11, APC, AXIN2, B2M, BRD4, CCSER1, CD58, CDKAL1, CTNNB1, DLG2, DPYD, EZH2, FHIT, FHOD3, FOXP1, FSIP2, IGF2, KLF5, LPP, LRP1B, LRRTM4, MACROD2, MAP2K4, MECOM, MGAT5, MMP16, MYC, NAALADL2, NBEA, NFIA, PARD3B, PDE4D, PRDM2, PRKN, PTEN, RBFOX1, RNF43, SLC39A11, SMAD2, SMAD3, SMAD4, STAG1, TCF7L2, TET2, TP53, UBE3A, USP36, VMP1, VPS13B

Column: 41586_2024_7747_MOESM4_ESM.xlsx-ST11_Kinase_gene_fusions-Supplementary_Table_11_Kinase_gene_fusions_identified
Genes (5): ALK, BRAF, NTRK1, NTRK3, RET

Column: 41586_2024_7747_MOESM4_ESM.xlsx-ST11_Kinase_gene_fusions-Unnamed_1
Genes (11): ATXN7L1, CAD, CUL1, LMNA, MAP7, NCOA4, OR4F6, SPTBN1, TPM3, TPR, TRIM24

Column: 41586_2024_7747_MOESM4_ESM.xlsx-ST13_ecDNA_by_subtype-Supplementary_Table_13_Extrachromosomal_DNA_ecDNA_detected_across_CRC_subtypes_and_its_contribution_to_common_oncogene_amplification
Genes (24): AKT1, AKT3, BCL2L1, CCND1, CCNE1, CDK4, CDK6, E2F3, EGFR, ERBB2, IGF1R, KRAS, MCL1, MDM2, MDM4, MYC, MYCL, NEDD9, NKX2-1, PAX8, PDGFRA, SOX2, TERT, ZNF217

Column: 41586_2024_7747_MOESM4_ESM.xlsx-ST16_Focal_CNAs-Unnamed_7
Genes (14): AKT1, ANK1, CUL4A, EIF2B3, FHIT, IDH1, KLF5, MTOR, NRAS, PRKAG1, PTPN11, TCF3, TFRC, USP36

Column: 41586_2024_7747_MOESM4_ESM.xlsx-ST16_Focal_CNAs-Unnamed_9
Genes (10): AXIN1, FUS, GNAS, MLF1, NEDD9, PRDM2, PWWP2A, RASGRF1, SMAD4, TPTE

Column: 41586_2024_7747_MOESM4_ESM.xlsx-ST16_Focal_CNAs-Unnamed_11
Genes (22): APC, ATM, B2M, CCSER1, CDKN1B, CSMD1, ERBB2, FHIT, FLT3, GNAS, IGF2, ING2, KAT6B, LRP1B, MACROD2, PDE4D, PRMT8, PTEN, RBFOX1, SKP2, SMAD4, WWOX

Column: 41586_2024_7747_MOESM4_ESM.xlsx-ST16_Focal_CNAs-Unnamed_13
Genes (20): AKT1, APC, ARID1A, BCL2L1, CCND1, CDKN1B, ERBB2, FAT1, IGF1R, MCL1, MYC, MYCL, NEDD9, PTEN, RB1, SMAD4, SOX2, STK11, TERT, ZNF217

Column: 41586_2024_7747_MOESM4_ESM.xlsx-ST16_Focal_CNAs-Unnamed_17
Genes (31): ACVR2A, AKT1, ANK1, APC, ARID1A, ASXL1, ATM, B2M, BCL2L1, CCND1, CCND3, CDKN1B, CUL4A, ERBB2, FAT1, FHIT, FLT3, GNAS, GOLGA5, IGF2, KLF5, MYC, NEDD9, NOTCH1, PIK3CA, PIK3R1, PTEN, RB1, SMAD4, STK11, TERT

Column: 41586_2024_7747_MOESM4_ESM.xlsx-ST18_Second_hits-Supplementary_Table_18_Second_hits_at_driver_genes_in_MSS_and_MSI_cancers
Genes (56): ACVR1B, ACVR2A, AKAP9, ANK1, ANKRD28, APC, ARID1A, ATM, AXIN1, B2M, BCL9L, BMPR2, CD58, CTNNB1, FBN1, FBXW7, FSIP2, GATA6, HLA-B, HLA-C, JUN, KMT2B, KMT2C, LMTK3, MAP2K1, MAP2K4, MAP2K7, MGA, MLF1, MLH1, MSH2, MTOR, NEDD9, NLRC5, NRAS, PIK3R1, PTEN, RASA1, RASGRF1, RB1, RGS12, RNF43, SMAD2, SMAD3, SMAD4, SOX9, STAG1, TAP1, TAP2, TCF12, TGFBR2, TGIF1, TP53, TSC1, ZFP36L2, ZNRF3

Column: 41586_2024_7747_MOESM4_ESM.xlsx-ST23_Cluster_features-Supplementary_Table_23_MSS_cluster_features
Genes (281): ACVR1, ACVR1B, ACVR2A, AKAP9, AKT1, ALK, AMER1, AMPH, ANK1, ANKRD11, ANKRD28, ANO2, APC, AR, ARID1A, ARID1B, ARID2, ASIC5, ASXL1, ASXL2, ATM, ATP2B2, AXIN1, AXIN2, B2M, BAX, BCL9, BCL9L, BCOR, BCORL1, BIRC6, BMP5, BMPR2, BRAF, BRCA2, BTRC, CAAP1, CACNA1E, CAMTA1, CASP8, CASP9, CASS4, CCND3, CCR4, CCR7, CD209, CD58, CDH11, CDK12, CDKN1B, CDKN1C, CDKN2A, CHD2, CHD4, CLTCL1, CLUH, CMYA5, CNDP2, CNTNAP2, COL1A1, COL2A1, COL3A1, CREBBP, CSMD3, CTNNA2, CTNNB1, CTNND1, CUL4A, DCC, DDR2, DDX6, DNMT3A, DROSHA, DUSP16, EGFR, EIF2B3, ELF3, EPHA3, EPHA7, ERBB2, ERBB3, ERBB4, ERG, ETV1, FAM135B, FAT3, FAT4, FBN1, FBXW7, FGFR2, FHIT, FIP1L1, FKBP9, FLNA, FLT3, FOXO3, FOXP1, FSIP2, FUS, GATA6, GNAQ, GNAS, GOLGA5, GPNMB, GRIN2A, GTF2IRD2, H3Y2, HLA-A, HLA-B, HLA-C, HS6ST3, ID1, ID2, IDH1, IL7R, IRF1, IRF4, JUN, KCNB1, KDM5C, KDM6A, KLF5, KMT2B, KMT2C, KRAS, KRT12, LCP1, LEF1, LILRB3, LIMK2, LMTK3, LRP1B, LZTR1, MAP2K1, MAP2K4, MAP2K7, MAP3K1, MAP3K21, MAX, MET, METTL21C, MGA, MITF, MLF1, MLH1, MLLT10, MMP16, MPL, MSH2, MSH6, MTOR, MUC16, MYH11, MYO10, MYO5A, NBEA, NCKIPSD, NCOA1, NCOR2, NEDD9, NF1, NIN, NLRC5, NONO, NOTCH1, NOTCH2, NR4A3, NRAS, NT5C2, NTRK3, NUP98, OLIG2, PAN3, PCBP1, PDE4DIP, PICALM, PIK3CA, PIK3R1, PLD2, PLK1, PLXNB2, POLE, POLG, POPDC3, POT1, PPP2R1A, PPP2R3B, PPP6C, PRDM16, PRDM2, PRKAG1, PRKCB, PTEN, PTPN11, PTPN13, PTPRD, PTPRK, PTPRT, PWWP2A, PYCARD, QKI, RAF1, RANBP2, RASA1, RASGRF1, RB1, RBM10, RET, RGS12, RGS7, RIPOR3, RNF213, RNF43, ROBO2, RPL5, RUNX1, RUNX1T1, SACK1B, SAP130, SETD1B, SIN3A, SLC34A2, SLC7A9, SMAD2, SMAD3, SMAD4, SMARCA4, SMARCB1, SMC1A, SMO, SND1, SOX9, SPEN, SRC, SRSF6, STAG1, SUZ12, SV2A, TADA2A, TAF15, TAP1, TAP2, TBC1D8, TBK1, TBX3, TCF12, TCF3, TCF7L2, TET2, TFEB, TFRC, TGFBR1, TGFBR2, TGIF1, THEMIS, TNC, TNRC6B, TOP1, TOP2B, TP53, TP63, TPTE, TRIM24, TRRAP, TSC1, TSC2, TSHR, UBR5, USP36, UTRN, WFDC1, WNK2, XPO1, ZBTB7A, ZC3H13, ZC3H4, ZEB1, ZFP36L2, ZNF521, ZNF787, ZNRF3

Column: 41586_2024_7747_MOESM4_ESM.xlsx-ST27_Mito_mutations-Supplementary_Table_27_Mitochondrial_mutations
Genes (13): MT-ATP6, MT-ATP8, MT-CO1, MT-CO2, MT-CO3, MT-CYB, MT-ND1, MT-ND2, MT-ND3, MT-ND4, MT-ND4L, MT-ND5, MT-ND6

Column: 41586_2024_7747_MOESM4_ESM.xlsx-ST33_Driver_genes_-_clinical-Supplementary_Table_33_Correlation_of_clinical_variables_with_driver_gene_mutations
Genes (45): ACVR1B, AMER1, APC, ARID1A, ATM, B2M, BMPR2, BRAF, CASP8, CD58, CLUH, CTNNB1, CTNND1, ERBB2, ERBB3, FAT4, FBXW7, GNAS, H3Y2, KMT2B, KRAS, MAP2K7, MLH1, MSH2, NLRC5, PAN3, PIK3CA, PIK3R1, PLXNB2, PTEN, PWWP2A, RNF43, SETD1B, SMAD4, SOX9, STAG1, TAP2, TBK1, TCF7L2, TGFBR2, TP53, UBR5, ZC3H4, ZFP36L2, ZNRF3
